Paper: PMC12144277
Source: Rummagene, which extracts columns of genes from supplementary tables. Genes are given as human symbols even where the study used another organism, and not in the table's order.

Column: 41598_2025_Article_94318.nxml-Table_3-No; 41598_2025_Article_94318.nxml-Table_6-No
Genes (8): F9, F5, ATP5PF, F8, F3, F7, F10, F2
